Paper: PMC11893426
Gene lists read by software from the paper's tables and supplementary files (Rummagene). Names were converted to human gene symbols, whatever the organism studied; row order is not kept.

Column: Table1.xlsx-Table_S10-Interacted_proteins_between_potential_CIPs_in_male_infertility; Table1.xlsx-Table_S10-Unnamed_1
Genes (12): CASP8, CCL2, CCL25, CXCL6, IL18, IL1A, IL2, IL20, IL5, LIFR, OSM, TNFSF11
